Gene lists read by software from the paper's tables and supplementary files (Rummagene). Names were converted to human gene symbols, whatever the organism studied; row order is not kept.

Genes (7): CYP1A2, CYP2B6, CYP2C19, CYP2C9, CYP2D6, CYP3A4, CYP3A5
Column: pgpm-14-1015.nxml--Unnamed_0
Caption: performed in the Pharmacogenetic and Precision Medicine Unit of the University Hospital of Salamanca. **Table 2**  Phenotype Relative AbundanceCYP1A2CYP2B6CYP2C9CYP2C19CYP2D6CYP3A4CYP3A5

Paper: PMC8379643
